Gene lists read by software from the paper's tables and supplementary files (Rummagene). Names were converted to human gene symbols, whatever the organism studied; row order is not kept.

Genes (14): ALKBH5 BUD13 METTL3 YTHDF3 FLT4 FTO VHL HDGF ADAMTS9 BIRC5 FOXO3 TK1 METTL14 VEGFA
Column: 41419_2024_Article_6931.nxml-Table_1-m6A_regulator

Genes (9): TRAF1 YAP1 PLAU TEAD2 BATF2 CENPF CDC25B VEGFA SAV1
Column: 41419_2024_Article_6931.nxml-Table_1-Target_molecules

Paper: PMC11298539
